Paper: PMC3132882
Source: Rummagene, which extracts columns of genes from supplementary tables. Genes are given as human symbols even where the study used another organism, and not in the table's order.

Column: fgene-02-00011.nxml--Gene
Caption: 201 African-Americans. Detailed information on the 108 ancestry markers can be found in Table **A3**  Information on 108 ancestry informative markers and the p-values of association with height by the two-stage procedureLOC646324ABCA12BBS9LOC645586C3orf55LOC728292CXCR7FLJ39660CBARA1CCDC109ALOC151760HAS2LOC723972DOK5LOC728616HERC4GUCY2DLOC729637FLJ22447LOC645749LOC730183LOC647086LOC728922hCG_2024596COL3A1MOXD1DCUN1D1C17ORF85FLJ45455C15orf53MT1P2C3orf58LOC399774ARHGAP26FGF1ARL4DG6PCHDAC5GANCCDAN1LOC653381CNTN6LOC728878FTMTMACROD2KSR2LOC646641C2orf46HCG_1820717FLJ43080KLF12GADL1BNC2LOC648570DRD2C9orf39ATP5G3MYCBP2DARCLOC727792CD300AIPMKCCND1LOC133185LOC442008ABCA1DBC1ACVR1GCEXOC6BLOC402102ENAMLOC645253FIGNCSNK1G1LOC728961LOC727995CALM2C9orf18LOC339209FAM118ALOC388814CSMD1CAPZA3LOC440389ETV6KLK7LOC728192DPH2CMBLLOC727891MPHOSPH6KIF26BITPR2LOC645932LOC728183F13BCTNNA2EPN2CNTNAP2CSF3RLOC729432LOC643281LOC643445
Genes (60): ABCA1, ABCA12, ACKR1, ACKR3, ACVR1, ARHGAP26, ARL4D, ATP5MC3, BBS9, BNC2, CALM2, CAPZA3, CCND1, CD300A, CDAN1, CMBL, CNTLN, CNTN6, CNTNAP2, COL3A1, CSF3R, CSMD1, CSNK1G1, CTNNA2, DCUN1D1, DIPK2A, DOK5, DPH2, DRD2, ENAM, EPN2, ETV6, EXOC6B, F13B, FGF1, FIGN, FTMT, G6PC1, GADL1, GANC, GC, GUCY2D, HAS2, HDAC5, HERC4, IPMK, ITPR2, KIF26B, KLF12, KLK7, KSR2, MACROD2, MCU, MICU1, MORN5, MOXD1, MPHOSPH6, MT1HL1, MYCBP2, SIRAL2
